Paper: PMC2441616
Source: Rummagene, which extracts columns of genes from supplementary tables. Genes are given as human symbols even where the study used another organism, and not in the table's order.

Column: 1471-2350-9-51.nxml--Gene
Caption: Six of the dbGAP SNPs (rs11**5**)  PCR Conditions?GPR152ADD3ZBTB41ASPMF13B
Genes (5): ASPM, F13B, ADD3, GPR152, ZBTB41
